Paper: PMC3967410
Gene lists read by software from the paper's tables and supplementary files (Rummagene). Names were converted to human gene symbols, whatever the organism studied; row order is not kept.

Column: v1.xml-Table_I-Unnamed_0
Genes (7): KIF13A KIF13B KIF17 KIF1B KIF21B KIF5B KIF5C

Column: v1.xml-Table_II-a_Wild-_type_truncation_constructs
Genes (14): KIF13A KIF13B KIF17 KIF1A KIF1B KIF1C KIF21A KIF21B KIF3A KIF3B KIF3C KIF5A KIF5B KIF5C
